Source: Rummagene, which extracts columns of genes from supplementary tables. Genes are given as human symbols even where the study used another organism, and not in the table's order.

Genes (12): CRHBP, IFIT2, PAX2, PLA2G3, VSX2, TMEM178B, PCDHA2, ACTA1, NDST4, PTGER2, ACAT2, DERL3
Column: ijms-27-01358.nxml-Table_1-Gene_Symbol; ijms-27-01358.nxml-Table_1-Gene_ID

Paper: PMC12898222
